Source: Rummagene, which extracts columns of genes from supplementary tables. Genes are given as human symbols even where the study used another organism, and not in the table's order.

Genes (5): RPS20, RPS21, RPS23, RPS24, RPS25
Column: main.pdf-2-Station_number

Paper: PMC7981268
